Paper: PMC3378534
Gene lists read by software from the paper's tables and supplementary files (Rummagene). Names were converted to human gene symbols, whatever the organism studied; row order is not kept.

Column: pone.0038096.s002.xlsx-Sheet1-Unnamed_1
Caption: 1294 probes significantly correlated (R>0.3 or <−0.3, P<0.01) with miR-196b expression levels (Figure 2; **Table S1**)  A list of the 1294 probes that correlate with expression of mir-196b. (XLSX)  Click here for additional data file
Genes (1045): RCAN2, BCL11A, ZNF334, PBK, KBTBD8, DLG2, CDCA3, TRIB1, RPL39L, CYP2J2, MTMR6, ANGPT1, DDX39A, SYNGR2, PKN3, DRICH1, MEF2C, AKR1C1, WWC2, PCSK6, SYT9, ZWINT, CDC7, SETD3, NKX2-1, IGF2BP3, CCNJ, HOXB3, POLE, ALKBH4, TYW1, SMC1A, PALM2AKAP2, DNAJC2, SLC35G1, DHRS2, ATF7IP2, HFM1, XAGE5, SERPINA3, NCAPH, TROAP, BIN1, RABGAP1L, CCDC77, FAM234B, PRNP, ITGB5, BAALC, NXT1, SIRPA, DDX11, MYH10, TMEM260, LPAR1, ZNF764, TMEM119, NOC2L, SYNJ2BP, TSR1, TMEM273, NMNAT2, ADORA1, SNX9, EME1, PEX5L, VWDE, LYL1, RTKN2, TADA2B, FAM241A, NCEH1, OLFML3, DHRS3, SAC3D1, PTPRB, ARHGAP6, PTAFR, HCST, NDC80, RBBP4, DNMT3A, SP8, UBE2T, TCAP, EHD3, CDCA2, RAPGEF5, DDX24, HOXA10, FBXL17, TSPAN8, CENPH, NIPAL3, WDR76, ADAMTS1, DEPDC1, EDIL3, TMSB15B, ATG7, HOXD11, ENPP4, TEKT2, ZBED8L, SLC2A1, DUSP3, DPP10, AKR1C3, FANCG, SCG3, PLA1A, DDX27, MAP1A, ELOVL7, CRB1, LSG1, MCTP1, CCPG1, DDX49, MCM10, BCL2L2, MUTYH, MINDY2, FGF1, CCDC136, ATP6V1A, SERINC3, CEP57, WDR62, FMNL1, FOXK2, CD200, LRAT, CPNE8, COX7A2L, UNC79, IQSEC1, ATXN2L, ZNF598, TK1, INTS7, SNRPN, TEAD2, COCH, RNASEH2A, FAAP100, RPS6KA2, ENDOD1, NCAPG2, RAD54B, TACC3, CHCHD10, STAG3, PDCL3, LAYN, NR3C2, NPDC1, LRP1B, ARHGAP11A, NMD3, PRKCH, CFAP144, TBC1D12, GIMAP6, ANXA2R, EN1, INVS, SELENOM, RHBDF2, PAK1, PIEZO2, SCAF4, ABI3BP, ETV5, THOC6, IGSF9, P2RY13, KIF11, ANKRD36B, SLC19A1, MMP23B, H2BC13, HOXD8, ESPL1, CENPF, NOL9, ARG2, ATAD5, MRO, FRMD5, CDCA7, RBM41, PRIM1, GALNT10, HOXA9, CENPP, NCBP2, H1-4, EIF3B, UQCC3, POLQ, WBP2, H4C15, MFNG, AIG1, EBF3, CCHCR1, HOXC13, DELE1, RAD54L, TIMM8A, GRK3, HHEX, TLR4, KIF18A, GTF2IRD1, FAM111A, MYLK, PLK1, UCP3, CNTROB, TIMM10B, ST3GAL1, ZFYVE28, ACADSB, CREM, FNTB, CRACDL, MAPRE2, PDLIM5, CPEB1, ROBO3, PPP1R1A, H2AC21, DOCK3, HOXA11, SLC1A4, DLC1, CDC6, EMCN, DNAJC9, ZNF280C, CDH13, SGO2, FASTK, TAF6, LRWD1, H2AC12, NIPA1, ORC6, LPAR5, TRAK2, AGBL5, PLEKHB1, MEF2A, FANCA, PLCL1, SPTLC3, WIPI2, DOCK1, DBF4, CPSF4, TMEM156, PPP1R35, DTNA, SFXN5, RGL3, CCNB2, SLC4A8, FBXO8, TOX3, CSRP1, BEND3, ABHD12B, ESPNL, HELLS, RBL1, PARPBP, GIMAP1, LTC4S, ADAM2, TPD52, PCLAF, JADE2, MAP4, CEP295, TACC1, CENPW, GID4, DUSP5, ACSF2, GPX7, PIMREG, ARHGEF19, H1-2, H3C4, ENPP2, EFR3A, H4C6, CHEK1, DOCK4, BRIP1, POLA1, DNAAF5, COLEC11, PRC1, WASF3, AUTS2, MVP, HASPIN, GJC1, OIP5, PLA2G4C, ASTN2, PRSS12, CLTB, MAP3K13, ZFP82, RDM1, NMNAT3, TPP1, USP42, H2BC9, FANCC, PTTG2, STAT6, CDCA5, TRAIP, HOXC8, SSX1, SPOCK1, VLDLR, GABRA2, SYNJ2, NR2C2AP, ANKH, SKA2, SPATA33, CCDC150, GALNT13, ZNF486, CNBP, RAPGEF3, DOCK10, ALKBH2, HOXD13, CASP2, CDCA8, TGFBR2, H2BC11, MLXIPL, XAGE3, POU2F1, GPC5, H2AC8, CKS1B, RNASET2, N4BP2L2, H2BC14, TGFA, TRIM45, DLX5, RAD9A, SRRT, CKAP2, GLIPR1L2, WRAP53, BIRC5, SUSD6, CYP4V2, HTRA1, ZSCAN16, H3C2, MAN2B2, SEC14L2, SPAG5, SDCBP2, H3C6, PLPP5, CCDC184, GNL2, TEDC2, TRAF7, TLR3, IL17RA, RECQL4, LRFN4, AURKB, XXYLT1, GINS3, CHST15, TMPO, MCM7, C4B, LAPTM5, CKS2, KLHL2, PIGB, TTLL7, NUP205, DIAPH3, APOD, DCLRE1C, MGLL, PTGS1, SKA3, MKI67, KIF16B, NUSAP1, CYFIP2, DLGAP5, KIF15, CYSTM1, PROS1, TRPM2, CCDC137, RCAN3, SRSF8, H2BC5, HOXD10, PRUNE2, SCD, SYNE3, NOL8, HOXB13, DNMT3B, ABTB2, CYP3A5, OTULINL, RHOU, ALDH1A2, GPRC5B, SFRP2, CLN3, SLC15A4, PAQR8, SAMD4A, UBE2S, HOXA5, ZMIZ2, DDIAS, BSCL2, CENPA, PFKP, ZMYM1, FOXA1, KIF24, LRRC42, MYBL2, GNB1L, ATOX1, HOXA4, CENPK, TRIM24, EFTUD2, CPEB3, FAM161A, PARM1, SLIT2, GNG7, TOP3A, WRN, H1-3, UBE2E2, SLC9A9, PJA2, CDC25B, KIF13B, ARHGEF39, CDC25C, HS3ST5, PADI2, INPP5E, PHACTR2, CENPO, XRCC2, TPK1, LRATD1, PMS2, SPINT2, CCDC138, LMNB2, RFX4, HOXB7, CSRNP1, SEC62, E2F8, KIAA0232, AGAP3, LRRTM4, TLN2, HACD4, TMC6, EHD4, C14orf93, RABL3, CARD9, LIN9, IQCN, N4BP2L1, GNA14, ZNF646, CCDC120, TPD52L1, EIF2AK1, MRPS17, ATXN3, MCM2, TRPM4, EPOR, ETFDH, SESN1, FLRT2, DOCK9, LMNB1, PTTG1, PHF8, NOP56, FNIP2, MIS18A, RNF150, HS6ST2, MAP3K5, PCDH20, TIMELESS, DYNC2I2, CKAP2L, RBM11, BRINP3, IGSF21, EFHD1, IFNLR1, IL13RA1, ZDHHC2, IFT140, PRKCD, ATP10A, HMMR, URB2, SPTLC2, TBCD, ABCB1, LEPR, CPEB4, ALAD, PRKCB, SRP72, ELN, HOXB2, H2BC26, TMEM53, MEX3A, SYNM, CPXM1, ARRDC2, DIAPH1, TMEM229A, CSAG1, MAP7, NOP2, DBNDD2, HOXD3, H4C3, GPHRB, VPS37B, FPR1, SERPINB9, STXBP6, SUSD3, BAG3, GIMAP4, CCDC15, SH3TC1, ARL8B, NTRK3, KIF2C, EFNA5, ISL1, RORA, CRIM1, RGCC, MAN2A1, LRRC45, SERINC1, POU4F1, GFOD1, TRIM11, TFAM, TRIM36, LINS1, FAM133B, H2AX, DBP, ITGB3BP, CLSPN, EPHX1, CPQ, AMIGO3, SMAD7, CBY2, FOXM1, GRINA, REXO4, APBB1IP, GABRB3, MYB, GIMAP8, CDT1, TRDN, RGS4, CDKN3, BRAT1, CCNA2, FEN1, FGF14, CDIP1, ATP2B1, ABHD6, GADD45A, ST6GAL1, PRL, MUS81, TCF3, GPR161, UBE2C, CCDC198, H2AZ2, TP53INP2, CEP76, COLGALT2, LYSMD2, PLK4, SLC22A4, GPD1L, THAP5, H3C7, TOP6BL, MFSD6, RASSF4, MNX1, CENPN, FANCD2, FGF12, NAP1L2, HMGN1, RGR, MTRFR, RRP1, CROCC, NXF2, ZNF93, TPX2, MOAP1, HOXA3, STEAP2, PDXK, CLDND1, RIMS2, HEY2, TIPE2, PPP1R14B, DDX52, PPARGC1B, UBOX5, UBC, PAGR1, TIPE3, CYRIA, ARF3, B3GALT4, DCAF1, PLPP4, MCF2, MAF, PROCA1, PIP5K1B, GPR155, ZGRF1, WDR53, PARS2, GYG1, ITGA9, GTSE1, EGFR, AMPD3, GIMAP5, H4C13, BLNK, HAUS1, NEDD1, C3AR1, WDR72, PITX1, TMEM44, PLXNB3, FAM76B, AHRR, SMIM12, CENPI, ZNF232, ZNF660, TMOD2, IRX5, BUD13, INHBA, MITF, TBC1D31, KCNE5, H2AC17, PLPP2, TNRC18, H3C10, CDC25A, RTN1, SNCAIP, THOP1, DNAJC12, H2BC21, RNF181, ZNF273, MATN4, TIMM13, GPC2, PUS7, CDC42EP3, RIN3, TICRR, CACNA1D, ACYP2, ATP6V0C, STX6, EPB41L3, ATP6V0D1, ITPR1, CALN1, ALDH5A1, PFKFB3, ALMS1, U2AF1L4, CD59, KIFC1, ZKSCAN3, PLAAT3, ZNF282, RAB4B, IMPDH1, DTL, IL6R, ALDH6A1, MGAT3, ZSCAN25, ENTPD1, HIVEP2, CREG1, PPIP5K1, KIF22, TGIF2, HOXA2, PAXIP1, E2F7, NECTIN3, SNED1, CFL2, RRP1B, PAX3, CNTN4, LSM8, GRAMD1B, PLLP, EVC2, RCC2, FAM169A, H2AC14, UNK, MINDY4, PILRB, ZNF575, PDZD2, PLCG2, HEPH, CCNB1, H4C2, CAMK2N1, ZNF438, LPP, SKA1, RIMKLB, CMTM8, BORA, SLC38A1, MAD2L1, DOCK8, ATP10B, ADSS1, NUDT18, CD86, APOL3, CBX3, IGSF8, MBD3, ZNF365, LY6E, SGIP1, NBL1, RNF13, SCN7A, POLD3, ITGAX, TFAP2B, ME1, TRIM4, CFAP298, SLC9B1, IGF2, GRIA1, CD33, CPE, PKMYT1, RBBP8, CEP89, ORC5, PBRM1, RNF14, SAPCD1, INF2, TPRG1, KIAA0753, RNF141, C5orf34, PPFIBP2, NUF2, RAD51AP1, ARPP21, ZNF75A, ANXA11, KNL1, E2F1, STX10, SMO, FOXN4, GPR27, HOXA13, KHDRBS3, C3, USP53, CSF1R, LRRFIP1, ZMAT3, RCC1, FBL, HOXC9, SH3BGRL2, RCC1L, SETDB1, ASPM, ODF2, ETS2, LAS1L, KIF14, EXOSC9, POLD4, MELK, BHLHE41, SNX1, CYLD, EXOSC3, RAD51, GUCY1A1, SNURF, RSPO2, IFT22, NAA40, PLXDC2, SLC35G2, GLS, CCDC34, NEIL3, ZC3HAV1L, CHAF1B, EXOC6B, NEK2, UNC5C, ARL6IP5, PLEKHJ1, NREP, SRSF10, RASSF5, MYO19, CNTRL, GATA4, HOXA6, ARRDC4, GDPD5, TGFB3, POP7, DNAI2, HMGN2, CNTLN, CDC50A, SGCD, KLHDC8A, FAM133A, MYH11, COBL, SNAPC4, CILP, AMACR, THOC1, SSX4B, ENPP5, PAXBP1, MYCL, GLRX, SOX11, E2F2, KIF23, SETD7, MMS22L, H2BC15, CEP83, PRKRIP1, PDE8B, POLD1, KCNMA1, NASP, CEP55, SH3BP5, VSIR, LSM5, GSN, PCDH9, ALDOA, HPGDS, RPIA, CSAG2, ZBTB38, HOXB4, OSCAR, PPFIA2, PIF1, RASL10B, SPOCK2, DCPS, NVL, NDRG1, RUMY4, RRM2, TMSB15A, MYO6, TMUB1, TSC22D1, CDCA7L, EZH2, SLC22A15, NALF1, OTUD1, NT5C3A, ATAD3A, SLC1A1, RAMP1, HMGB2, ADGRG6, CENPL, SPPL2B, WNT16, PPP2R2B, NCAM1, SNCA, SPC25, NCAPG, MBNL2, SERPINE2, ZNF511, NUDT1, IKZF1, SYNPO2, ETF1, CDC45, ATP6V1B2, CENPE, PHLDA3, TOP1MT, ARFGEF3, CHTF18, GAGE7, HOXD9, PEBP4, ESCO2, KIF4A, ZBTB46, TRIT1, KIF20A, ATXN7L2, EPHA3, FAM111B, MXD3, ATP1A1, RP9, CENPU, FUT8, TPM1, LPCAT2, CDK2, SLC22A23, PHTF2, CHCHD7, PITX2, PTPRM, GINS2, MS4A14, POM121, PAM, CRLF3, CDC20, EXO1, WDR90, HOXC10, ANO5, APEX2, PTGDS, FANCI, ABLIM3, OSBP2, PBX4, NFIB, ACTL6A, H2AC25, HAUS8, STOM, TBC1D8B, PLAG1, ZNF398, ZC3HC1, SLC2A5, H4C4, NQO1, ATP8A1, IL6ST, ERCC6L, DENND3, SFRP1, AMMECR1, HOXA7, HMGB3, ZNF626
